Gene lists read by software from the paper's tables and supplementary files (Rummagene). Names were converted to human gene symbols, whatever the organism studied; row order is not kept.

Genes (14): ARID1A, CIC, CSF1R, EGFR, GNA13, MSH2, MSH3, MSH6, NF1, PBRM1, PIK3CA, PIK3R1, PTEN, SPEN
Column: cro-0015-0046.nxml--Gene
Caption: was MSI-High and the tumor mutation burden was 44 MutS/Mb as biomarker findings. Table **1**  Genomic mutation findingsARID1ACICCSF1REGFRGNA13MLL2MSH2MSH3MSH6NF1PBRM1PIK3CAPIK3R1PTENSPEN

Paper: PMC8921911
